Paper: PMC4774916
Gene lists read by software from the paper's tables and supplementary files (Rummagene). Names were converted to human gene symbols, whatever the organism studied; row order is not kept.

Column: pone.0149041.s002.xlsx-Table_12_ASD_EVS_NonSyn_Rare-Gene_name
Caption: other technical artifact. All variant lists are available in the Supporting Information (S1 and **S2**)  Variants found in all genes sets within the EVS cohort.(XLSX)  Click here for additional data file
Genes (62): SCN1A MET SMC1A TSC2 ZEB2 CDKL5 CHD7 OPHN1 BDNF BRAF RAI1 UBE3A AVPR1A PTCHD1 TSC1 CREBBP AP1S2 ATRX MEF2C PAFAH1B1 VPS13B EHMT1 NSD1 HOXA1 KDM5C NHS NIPBL PTPN11 HPRT1 MID1 L1CAM MECP2 PQBP1 RAB39B FOLR1 PHF6 ARX GABRB3 RELN SLC2A1 FOXP1 PNKP SLC9A6 TCF4 FOXP2 DMD NLGN4X PTEN CNTNAP2 PCDH19 NLGN3 CACNA1C SLC6A4 MED12 DHCR7 MBD5 CASK FMR1 SHANK3 FOXG1 FGD1 NRXN1

Column: pone.0149041.s002.xlsx-Table_13_ID_EVS_NonSyn_Rare-Gene_name
Genes (137): MID1 SOBP UPF3B MAGT1 ZNF711 MBD5 HUWE1 ZNF526 ARHGEF9 NSDHL ALG6 FMR1 ATP6AP2 SMC1A KIRREL3 SHANK2 ARID1B ARX CTCF OCRL LINS1 SLC16A2 NHS NEXMIF AP4S1 HPRT1 CLIC2 NRXN1 SYP RPS6KA3 NLGN3 PHF6 UBE2A ZEB2 PRSS12 L1CAM PDHA1 SLC25A1 AP4M1 C12orf57 VPS13B UBE3A MECP2 CDH15 PCDH19 SRPX2 MED12 LRP2 KCNJ10 RAI1 SMS CTNNB1 NLGN4X BCOR IGBP1 MAOA PCNT SCN2A FOXG1 PLP1 FLNA CUL4B KIF1A ZNF81 AP4E1 TRAPPC9 GRIA3 CACNG2 DDHD2 MED23 GRIK2 FOXP1 ZDHHC9 PAK3 ZDHHC15 BRWD3 GRIN2B ACSL4 NAA10 ST3GAL3 FTSJ1 EIF2S3 OPHN1 ATRX VLDLR SLC9A6 CNTNAP2 MAN1B1 TECR PTCHD1 CA8 DYRK1A IL1RAPL1 KDM5C L2HGDH PRPS1 AFF2 TUSC3 PHF8 GDI1 ZNF41 AGTR2 FRMPD4 ARHGEF6 EHMT1 AP1S2 EPB41L1 TCF4 HSD17B10 SYNGAP1 ZNF674 NSUN2 ANK3 CC2D1A SHROOM4 RAB39B DCX PQBP1 CCDC22 AP4B1 D2HGDH OFD1 PACS1 CDKL5 HCFC1 CRBN GRIN2A DLG3 KLF8 CASK IQSEC2 SYN1 RPL10 ERLIN2 ARFGEF2 IDH2 ZC3H14

Column: pone.0149041.s002.xlsx-Table_14_Epilep_EVS_NonSyn_Rare-Gene_name; pone.0149041.s004.xlsx-Cancer_Gene_Lists-Unnamed_10
Genes (70): GOSR2 MFSD8 GABRA1 SCN1A GRIN2B SRPX2 GABRG2 CSTB NHLRC1 CHRNA4 GAMT CLN8 LIAS KANSL1 LGI1 CACNB4 MBD5 MAGI2 CNTNAP2 PNKP SCARB2 CLN5 KCNJ10 ADSL SLC2A1 GATM UBE3A ATP6AP2 EFHC1 TSC2 SLC9A6 SYN1 CHRNA2 CLN6 MECP2 KCNQ2 PRRT2 SCN1B KCTD7 NRXN1 CHRNB2 SPTAN1 MEF2C SLC25A22 CTSD PRICKLE1 ZEB2 TBC1D24 TCF4 DNAJC5 EPM2A SCN8A PCDH19 ARX FOXG1 STXBP1 CHRNA7 PPT1 TSC1 CDKL5 SCN2A GRIN2A POLG KCNQ3 CLN3 PNPO FOLR1 ALDH7A1 TPP1 ATP1A2

Column: pone.0149041.s002.xlsx-Table_15_Onco_EVS_NonSyn_Rare-Gene_name
Genes (107): NKX2-1 MDM4 PIK3CA NUP214 MYD88 BRAF MYB ROS1 GNAS IDH2 JAK3 JUN MDM2 TSHR U2AF1 PDGFRA TPR FLT3 SRSF2 KIT FGFR3 CDX2 GNAQ MAFB MITF GNA11 EWSR1 PPP2R1A DDX6 BCR CEP43 LMO1 KRAS CCND3 FOXL2 FGFR2 SETBP1 IDH1 FUS MAF SF3B1 REL HMGA1 RET MED12 ELK4 NFE2L2 TFG CBL JAK2 BCL2 LCK AKT2 GOLGA5 BCL6 IRF4 BCL11A NTRK1 DEK MPL KMT2A AKT1 PDGFB RAF1 HRAS H3-3A MET NCOA4 CTNNB1 NRAS ABL2 JAK1 PAX8 ERBB2 MYCN CCND2 H3C2 ABL1 MYCL LMO2 ETV4 SS18 MAP2K1 SMO NFKB2 GOPC BCL3 ETV6 KLF4 PIM1 CCND1 PTPN11 DDIT3 GATA2 FGFR1 CARD11 HMGA2 PPARG MAML2 ATF1 EGFR TLX1 FEV MYC ALK TCL1A PLAG1

Column: pone.0149041.s002.xlsx-Table_16_TSG_EVS_NonSyn_Rare-Gene_name
Genes (70): GATA3 APC NOTCH1 CDH1 FBXW7 FUBP1 ASXL1 SDHD CDKN2A SMARCA4 IKZF1 KDM5C PALB2 KDM6A PIK3R1 WT1 FH CASP8 ARID1A BAP1 EXT2 TP53 PTEN STK11 SETD2 CDKN2C SUFU PHF6 EP300 PBRM1 STAG2 KMT2C MSH2 MLH1 WRN PRDM1 TET2 RB1 MSH6 MEN1 ARID2 NF1 CYLD SMARCB1 NF2 TSC2 BRCA2 DAXX RUNX1 VHL GPC3 RNF43 BRCA1 TSC1 EXT1 ATRX BMPR1A TNFAIP3 CHEK2 AXIN1 NPM1 ATM BLM CIC SOCS1 CDC73 BCOR MAP2K4 SDHB CREBBP

Column: pone.0149041.s002.xlsx-Table_17_DCM_EVS_NonSyn_Rare-Gene_name; pone.0149041.s004.xlsx-Cancer_Gene_Lists-Unnamed_12
Genes (68): SCN1B ACTC1 MYLK2 CSRP3 ANK2 CTF1 NEXN CAV3 MYPN KCNH2 TGFB3 PRKAG2 CACNA1C TMPO PKP2 ACTN2 GPD1L LDB3 MYH7 RBM20 AKAP9 ABCC9 LAMA4 GLA TNNI3 TNNC1 KCNQ1 MYL2 SCN5A DES TCAP DSC2 TTR JPH2 VCL TPM1 PLN TNNT2 DTNA DMD NEBL DSG2 SNTA1 KCNE2 SCN4B SGCD MYBPC3 TTN JUP LMNA KCNJ2 MYH6 MYOZ2 ANKRD1 MYL3 FKTN EYA4 LAMP2 CASQ2 KCNE3 TMEM43 DSP RYR2 CACNB2 EMD CRYAB BAG3 KCNE1

Column: pone.0149041.s002.xlsx-Table_18_SkeDys_EVS_NonSyn_Rare-Gene_name
Genes (161): WDR35 PPIB SHH LEMD3 TMEM67 COL11A2 SALL4 TBCE TGFB1 SLC34A3 ENPP1 FGF10 CHST3 TMEM216 ANKH ACP5 GORAB OBSL1 KIF7 DHCR24 HPGD MMP2 SOST GREM1 ATP6V0A2 COL1A2 DMP1 COL10A1 DLX3 MGP IFT122 HOXD13 CHST14 TCIRG1 DYM CLCN5 TRIP11 CANT1 PTHLH PCNT SLC26A2 FBLN1 MKS1 LIFR FLNB FMN1 PYCR1 PIGV RECQL4 FGFR3 TNFRSF11B CTSK FBXW4 TRPV4 TBXAS1 TP63 RPGRIP1L SOX9 WNT7A GLI3 GPC6 TBX5 IFT140 COL9A3 EIF2AK3 CC2D2A COMP TCTN3 NIPBL CLCN7 PLOD2 SH3PXD2B FGF23 FAM20C DYNC2H1 LRP5 CHSY1 SERPINH1 GDF5 ESCO2 GALNT3 NOTCH2 IHH LRP4 CA2 MYCN COL1A1 COL9A1 SP7 PITX1 THPO FLNA CDH3 EVC2 PTPN11 B4GALT7 LMBR1 DDR2 CCN6 SLC39A13 CASR SMARCAL1 NEK1 FGFR2 WNT3 FBN1 WNT5A IFITM5 SALL1 PTH1R MMP9 MAFB TRPS1 PAPSS2 IFT80 EXT1 ZMPSTE24 CEP290 CILK1 TNFSF11 HSPG2 CRTAP COL11A1 SULF1 FERMT3 MATN3 CUL7 ROR2 B3GALT6 ANO5 CDKN1C KIF22 COL2A1 ARHGAP31 GNAS MMP13 EVC SLC25A12 ALPL TREM2 NOG BMPR1B TBX15 SLC35D1 HDAC4 FKBP10 COL9A2 TNFRSF11A BMP2 RUNX2 RASGRP2 TYROBP NPR2 LMNA FGFR1 TBX3 OSTM1 NKX3-2 PHEX PRKAR1A EXT2

Column: pone.0149041.s002.xlsx-Table_19_RP_EVS_NonSyn_Rare-Gene_name
Genes (69): RLBP1 DHX38 PDE6G CA4 GUCA1B RHO NRL SLC7A14 EYS SAG USH2A CLRN1 FSCN2 RP1L1 HK1 CNGA1 PDE6B ADGRA3 CRB1 PROM1 SNRNP200 RP1 TTC8 IMPDH1 PRCD NR2E3 MAK PRPF31 LRAT SEMA4A RP9 RPE65 BBS2 PRPF4 RPGR BBS1 PRPF8 KIAA1549 CRX RP2 MERTK TOPORS RBP3 PRPH2 DHDDS CNGB1 MVK ROM1 ZNF513 OFD1 EMC1 BEST1 NEK2 TULP1 CFAP418 RDH12 KLHL7 CERKL PRPF6 PCARE ARL2BP ABCA4 IMPG2 FAM161A PDE6A SPATA7 RGR PRPF3 IDH3B

Column: pone.0149041.s002.xlsx-Table_20_NSHL_EVS_NonSyn_Rare-Gene_name
Genes (82): GPSM2 DIABLO PJVK CACNA1D SMPX TMIE OTOGL SLC26A4 ILDR1 MYH9 GIPC3 RDX ALMS1 TJP2 GJB2 HGF MARVELD2 WHRN LOXHD1 SLC17A8 PDZD7 CDH23 SLC26A5 EYA1 CLRN1 MYO15A OTOA TMC1 GJB3 SIX1 POU4F3 MYO7A FOXI1 LRTOMT USH2A TSPEAR PTPRQ PCDH15 COCH MYH14 KCNJ10 MYO1A KCNQ4 POU3F4 DSPP CEACAM16 COL4A5 CABP2 MYO3A LHFPL5 USH1G COL11A2 CCDC50 ESPN PNPT1 SERPINB6 ESRRB CIB2 ADGRV1 GSDME EYA4 TRIOBP USH1C DIAPH1 CRYM P2RX2 CRYL1 KCNQ1 GJB6 TECTA AIFM1 CLDN14 WFS1 GRHL2 GRXCR1 ATP2B2 TPRN OTOF PRPS1 MYO6 MSRB3 TMPRSS3

Column: pone.0149041.s001.xlsx-Table_3_ASD_NonSyn_Rare-Gene_name
Caption: error or other technical artifact. All variant lists are available in the Supporting Information (**S1**)  Variants found in all genes sets within the ASD cohort.(XLSX)  Click here for additional data file
Genes (54): MET NSD1 PHF6 EHMT1 HOXA1 VPS13B SLC9A6 RAI1 MECP2 PTCHD1 SLC2A1 CNTNAP2 CACNA1C NLGN4X OPHN1 MED12 PTEN GABRB3 DHCR7 CDKL5 CHD7 TSC1 MBD5 TCF4 FMR1 SMC1A RELN SCN1A BDNF ZEB2 FOXP1 AVPR1A FOXP2 FOLR1 PTPN11 TSC2 DMD PCDH19 PNKP SLC6A4 MID1 CASK CREBBP NRXN1 L1CAM NIPBL FGD1 ATRX PAFAH1B1 NHS UBE3A KDM5C BRAF SHANK3

Column: pone.0149041.s001.xlsx-Table_4_ID_NonSyn_Rare-Gene_name
Genes (120): RAI1 CTCF SLC25A1 IL1RAPL1 BRWD3 ARID1B SRPX2 TECR OCRL PAK3 LINS1 L1CAM DLG3 KIF1A SLC16A2 TCF4 AP4B1 ZNF711 ZEB2 CDKL5 PHF6 VPS13B ARFGEF2 AP4E1 AFF2 ARHGEF6 FRMPD4 ERLIN2 MAN1B1 KDM5C SHANK2 EHMT1 PTCHD1 NHS AGTR2 AP4S1 MED23 PRPS1 KLF8 MBD5 SYNGAP1 MED12 AP4M1 ZDHHC9 SLC9A6 GRIN2B PRSS12 ZDHHC15 PCNT CTNNB1 VLDLR FLNA ARHGEF9 D2HGDH CDH15 CC2D1A CLIC2 LRP2 TRAPPC9 IGBP1 NEXMIF NRXN1 KIRREL3 SMC1A SHROOM4 CASK PACS1 FMR1 ZNF674 DCX PCDH19 DDHD2 EIF2S3 MAOA OPHN1 MID1 CNTNAP2 PDHA1 EPB41L1 ZNF41 CUL4B SYP UBE3A CACNG2 L2HGDH HCFC1 NSUN2 SCN2A GDI1 CA8 ST3GAL3 NSDHL MECP2 ZC3H14 BCOR ALG6 DYRK1A KCNJ10 OFD1 ATRX IDH2 FOXP1 SOBP UBE2A CRBN UPF3B ANK3 GRIK2 ZNF526 ZNF81 RPS6KA3 RPL10 PHF8 NLGN4X TUSC3 GRIA3 ACSL4 HUWE1 GRIN2A CCDC22

Column: pone.0149041.s001.xlsx-Table_5_Epilepsy_NonSyn_Rare-Gene_name
Genes (62): CLN6 DNAJC5 GRIN2A NHLRC1 ATP1A2 POLG CHRNA4 GOSR2 TSC1 ALDH7A1 CHRNA7 SRPX2 CHRNB2 GATM PCDH19 TBC1D24 SCN1A MFSD8 LGI1 TSC2 SLC25A22 CDKL5 KCTD7 EPM2A PNKP TPP1 ZEB2 MAGI2 CHRNA2 PRRT2 SPTAN1 GAMT SCN8A SLC2A1 NRXN1 FOLR1 MECP2 TCF4 SCN2A SCARB2 GABRA1 SCN1B CLN3 UBE3A GRIN2B CLN5 EFHC1 CACNB4 MBD5 PNPO ADSL CTSD CNTNAP2 KCNQ2 KCNJ10 CSTB PPT1 KCNQ3 STXBP1 CLN8 KANSL1 SLC9A6

Column: pone.0149041.s001.xlsx-Table_6_Oncogenes_NonSyn_Rare-Gene_name
Genes (96): GNAQ CARD11 BCL2 DDIT3 GOPC FLT3 RET IDH2 U2AF1 PAX8 GNAS BCL11A NTRK1 JAK2 DEK LMO1 MDM2 AKT1 MYC CCND1 FUS HMGA2 LMO2 SMO SF3B1 CTNNB1 JAK1 MAP2K1 ALK MAML2 NFKB2 MITF PDGFB IDH1 CEP43 PIK3CA TSHR GOLGA5 PPARG ROS1 RAF1 MYB NFE2L2 CBL ERBB2 GNA11 CDX2 PIM1 JUN BCL6 NKX2-1 NUP214 PTPN11 MED12 ABL2 TCL1A EWSR1 BCL3 BCR PDGFRA SS18 GATA2 FGFR1 JAK3 MDM4 TLX1 HRAS KMT2A NCOA4 SRSF2 DDX6 ATF1 LCK KIT MAF IRF4 PPP2R1A TPR FGFR3 TFG BRAF KLF4 MPL FGFR2 CCND2 ETV4 EGFR ELK4 MYCN AKT2 SETBP1 ETV6 CCND3 MET REL ABL1

Column: pone.0149041.s001.xlsx-Table_7_TSG_NonSyn_Rare-Gene_name
Genes (65): GPC3 NPM1 CDKN2C TET2 BLM AXIN1 NF2 RUNX1 TNFAIP3 PIK3R1 TSC2 ATM NF1 SMARCB1 STAG2 RB1 WRN PBRM1 MSH6 SOCS1 FBXW7 WT1 KMT2C NOTCH1 SDHD CDH1 KDM5C MEN1 BCOR CDKN2A CREBBP BMPR1A EP300 SUFU IKZF1 SDHB BAP1 SETD2 ARID2 DAXX CYLD TSC1 STK11 EXT1 EXT2 CIC PTEN MLH1 PALB2 PHF6 GATA3 BRCA2 ASXL1 CHEK2 PRDM1 SMARCA4 ARID1A RNF43 APC MSH2 CASP8 BRCA1 FH KDM6A ATRX

Column: pone.0149041.s001.xlsx-Table_8_DCM_NonSyn_Rare-Gene_name
Genes (63): DSG2 FKTN GLA NEBL SCN4B SGCD AKAP9 VCL PRKAG2 BAG3 TNNI3 TTN CRYAB SCN5A RYR2 ANK2 KCNJ2 ABCC9 NEXN MYBPC3 TMPO ACTN2 LAMP2 TTR MYH7 TNNT2 SCN1B PKP2 EMD KCNE3 MYLK2 CAV3 JPH2 LMNA ANKRD1 MYPN EYA4 DTNA TMEM43 DES MYOZ2 DMD KCNE2 TNNC1 GPD1L MYL3 MYL2 MYH6 TCAP CACNB2 CACNA1C KCNH2 LAMA4 KCNQ1 DSC2 JUP TGFB3 CASQ2 CSRP3 KCNE1 LDB3 SNTA1 DSP

Column: pone.0149041.s001.xlsx-Table_9_SkelDys_NonSyn_Rare-Gene_name
Genes (157): TGFB1 CDH3 TYROBP FGF23 DMP1 MGP CLCN5 DYNC2H1 ROR2 IFT122 EXT1 CLCN7 HPGD DDR2 TBX5 SLC34A3 CHST3 KIF7 PYCR1 MYCN MKS1 RECQL4 CUL7 FGFR1 TMEM216 TBCE SALL4 HDAC4 CC2D2A KIF22 SH3PXD2B SMARCAL1 TREM2 COL9A2 FGF10 ACP5 SHH IFT140 SERPINH1 NIPBL DLX3 ANKH BMPR1B WNT3 PTHLH COL11A1 TP63 COMP HSPG2 TRPS1 TMEM67 EVC FLNB LMNA CRTAP FMN1 NEK1 FGFR2 TBXAS1 MMP13 SULF1 LEMD3 IFITM5 FAM20C IFT80 ARHGAP31 B3GALT6 MMP9 TRPV4 BMP2 GREM1 CILK1 ESCO2 GNAS FKBP10 DHCR24 COL2A1 FBLN1 NPR2 MATN3 TCIRG1 GPC6 CANT1 PHEX WDR35 COL10A1 PTH1R TRIP11 FLNA COL11A2 LMBR1 RPGRIP1L CASR NOG FBN1 TBX15 IHH SLC39A13 FERMT3 SOX9 DYM LIFR WNT5A RASGRP2 FGFR3 HOXD13 NOTCH2 FBXW4 COL1A2 SOST WNT7A ALPL CCN6 CHSY1 ENPP1 CA2 GLI3 GDF5 GORAB COL9A1 OBSL1 THPO MMP2 CHST14 ZMPSTE24 ANO5 TNFSF11 CEP290 PAPSS2 RUNX2 TNFRSF11A TBX3 CTSK EIF2AK3 SLC35D1 TNFRSF11B SLC25A12 LRP5 COL9A3 PITX1 EXT2 PPIB PRKAR1A PLOD2 SP7 GALNT3 ATP6V0A2 EVC2 TCTN3 B4GALT7 SLC26A2 NKX3-2 PTPN11 PIGV PCNT COL1A1 LRP4

Column: pone.0149041.s001.xlsx-Table_10_RP_NonSyn_Rare-Gene_name
Genes (64): EMC1 FSCN2 TULP1 RLBP1 ABCA4 MVK RGR DHDDS RPE65 ROM1 PROM1 USH2A CLRN1 CRB1 PRPF3 SLC7A14 BBS1 KIAA1549 EYS CRX PDE6G OFD1 CA4 SPATA7 IDH3B SEMA4A BBS2 PDE6B DHX38 SNRNP200 CNGB1 HK1 NEK2 TTC8 RBP3 KLHL7 PRPF8 CFAP418 LRAT BEST1 PRPF6 FAM161A ADGRA3 PRPF4 RP1 RP1L1 SAG ZNF513 GUCA1B CNGA1 NRL PRPH2 PDE6A IMPDH1 IMPG2 RPGR PCARE PRPF31 TOPORS MAK RHO CERKL MERTK ARL2BP

Column: pone.0149041.s001.xlsx-Table_11_NonSynHL_NonSyn_Rare-Gene_name
Genes (76): PDZD7 TMPRSS3 MYO7A EYA4 POU4F3 PNPT1 TMC1 CRYL1 CCDC50 DIAPH1 TSPEAR TPRN CLRN1 DSPP MYO6 USH2A SLC26A4 COCH KCNJ10 SLC17A8 OTOA USH1G WFS1 HGF GJB3 COL11A2 PCDH15 GPSM2 MYO3A SLC26A5 SERPINB6 MARVELD2 CDH23 WHRN ILDR1 CABP2 GRHL2 ATP2B2 ALMS1 MYH9 ESRRB ADGRV1 TMIE CRYM MSRB3 MYH14 CEACAM16 GIPC3 TJP2 POU3F4 LHFPL5 LRTOMT COL4A5 P2RX2 KCNQ4 GJB2 GSDME OTOF USH1C GJB6 AIFM1 SIX1 PJVK FOXI1 KCNQ1 CLDN14 RDX PRPS1 EYA1 CACNA1D MYO1A MYO15A TECTA DIABLO GRXCR1 OTOGL

Column: pone.0149041.s004.xlsx-Cancer_Gene_Lists-Unnamed_2
Caption: by Walker et al. [40]. Genes appearing in at least two sources were selected (**S1 Table**)  Gene lists used in enrichment analysis.(XLSX)  Click here for additional data file
Genes (71): ATRX SDHD GATA3 RNF43 EXT2 BMPR1A CIC BCOR CDKN2A MEN1 DAXX NPM1 CASP8 WRN NF2 MAP2K4 BRCA2 GPC3 STAG2 TET2 PALB2 STK11 FBXW7 SDHB FH MLH1 CEBPA PTEN ASXL1 FUBP1 NF1 TNFAIP3 SMARCB1 ATM PIK3R1 RUNX1 SMARCA4 ARID2 APC TSC1 SUFU MSH6 NOTCH1 EP300 RB1 SETD2 ARID1A TSC2 PHF6 BRCA1 TP53 CDC73 PBRM1 VHL KDM5C CYLD CREBBP IKZF1 WT1 CHEK2 SOCS1 AXIN1 MSH2 BAP1 CDH1 KDM6A BLM EXT1 CDKN2C PRDM1 KMT2C

Column: pone.0149041.s004.xlsx-Cancer_Gene_Lists-Unnamed_4
Caption: by Walker et al. [40]. Genes appearing in at least two sources were selected (**S1 Table**)  Gene lists used in enrichment analysis.(XLSX)  Click here for additional data file
Genes (70): PRPH2 PRPF8 RP2 IMPG2 BBS2 RBP3 NEK2 TTC8 CA4 RDH12 RP9 NR2E3 CRX BEST1 MVK RLBP1 RGR PDE6G SAG DHX38 CLRN1 TOPORS CERKL SNRNP200 KIZ CFAP418 PRPF3 PRPF31 PDE6A FAM161A LRAT ARL2BP RHO CRB1 PRPF6 ADGRA3 OFD1 SPATA7 NRL PROM1 CNGB1 KIAA1549 RP1L1 GUCA1B RPE65 TULP1 RP1 BBS1 IMPDH1 DHDDS CNGA1 RPGR SLC7A14 MERTK PCARE MAK FSCN2 KLHL7 ABCA4 PRPF4 ROM1 PDE6B EYS EMC1 HK1 USH2A SEMA4A IDH3B PRCD ZNF513

Column: pone.0149041.s004.xlsx-Cancer_Gene_Lists-Unnamed_6
Caption: by Walker et al. [40]. Genes appearing in at least two sources were selected (**S1 Table**)  Gene lists used in enrichment analysis.(XLSX)  Click here for additional data file
Genes (140): SYP TRAPPC9 UBE2A OPHN1 ARID1B VPS13B ARHGEF6 MED23 GRIA3 CACNG2 ACSL4 PAK3 AP4S1 HCFC1 CA8 ZNF41 ALG6 VLDLR AFF2 KIF1A CC2D1A TSPAN7 CNTNAP2 ATP6AP2 FMR1 PLP1 MAOA NRXN1 PRSS12 NHS RAB39B TCF4 CTNNB1 SHANK2 TECR MED12 DCX NLGN3 FTSJ1 RPL10 OCRL EIF2S3 IL1RAPL1 GRIK2 L2HGDH DLG3 ARX AGTR2 ZNF526 ARHGEF9 AP1S2 CASK D2HGDH ZDHHC9 SYN1 NEXMIF EHMT1 ZC3H14 PCNT KDM5C SRPX2 FLNA TUBA1A HUWE1 HPRT1 SYNGAP1 CTCF ATRX IDH2 PDHA1 PCDH19 CLIC2 BCOR IQSEC2 SLC9A6 UPF3B FOXP1 PRPS1 SCN2A CUL4B ZEB2 ZDHHC15 ANK3 LRP2 PHF8 NAA10 MAN1B1 KIRREL3 MAGT1 MBD5 PACS1 ZNF81 AP4M1 HSD17B10 MID1 NLGN4X SLC6A8 ARFGEF2 ZNF674 GRIN2B RAI1 KCNJ10 OFD1 FRMPD4 ERLIN2 DYRK1A DDHD2 SMC1A SLC25A1 NSDHL AP4B1 RPS6KA3 SOBP CRBN GRIN2A NSUN2 CDH15 ZNF711 PTCHD1 GDI1 ST3GAL3 LINS1 C12orf57 SMS PQBP1 L1CAM CDKL5 BRWD3 CCDC22 AP4E1 SLC16A2 MECP2 EPB41L1 UBE3A KLF8 TUSC3 FOXG1 SHROOM4 PHF6 IGBP1

Column: pone.0149041.s004.xlsx-Cancer_Gene_Lists-Unnamed_8
Caption: by Walker et al. [40]. Genes appearing in at least two sources were selected (**S1 Table**)  Gene lists used in enrichment analysis.(XLSX)  Click here for additional data file
Genes (76): SLC9A6 SMC1A NLGN4X CNTNAP2 POGZ SLC6A4 PTCHD1 MED12 DMD HPRT1 UBE3A FOXP2 FOLR1 PQBP1 ASH1L MET SETD5 MID1 CASK FOXG1 FMR1 NIPBL BRAF GRIN2B KDM5C CHD8 DHCR7 MECP2 KMT5B L1CAM TCF4 DYRK1A ARX NHS CREBBP TBR1 PAFAH1B1 SLC2A1 PTPN11 SCN2A SYNGAP1 SHANK3 TSC2 MBD5 FGD1 ASXL3 EHMT1 NSD1 CHD7 ADNP TSC1 GABRB3 PTEN AVPR1A ARID1B MEF2C RELN SCN1A ATRX VPS13B AP1S2 BDNF FOXP1 PNKP RAI1 NRXN1 CACNA1C CDKL5 ANK2 ZEB2 NLGN3 OPHN1 HOXA1 RAB39B PHF6 PCDH19

Column: pone.0149041.s004.xlsx-Cancer_Gene_Lists-Unnamed_14
Caption: by Walker et al. [40]. Genes appearing in at least two sources were selected (**S1 Table**)  Gene lists used in enrichment analysis.(XLSX)  Click here for additional data file
Genes (86): OTOA EYA4 PDZD7 TSPEAR CLRN1 WHRN CLDN14 ACTG1 PNPT1 SLC26A5 ALMS1 SIX1 MYO3A SMPX TRIOBP USH2A RDX MYO15A CRYM MARVELD2 ATP2B2 COCH USH1G ESPN OTOG POU3F4 GJB2 CCDC50 CATSPER2 TPRN GRHL2 CABP2 P2RX2 LHFPL5 DIAPH1 MYO6 OTOGL TMC1 COL4A5 MYH14 PTPRQ KCNJ10 USH1C KCNQ4 ILDR1 TECTA GIPC3 GRXCR1 CRYL1 AIFM1 TMPRSS3 STRC GSDME DSPP CACNA1D OTOF ESRRB TJP2 CEACAM16 LOXHD1 FOXI1 ADGRV1 GPSM2 GJB6 MSRB3 CIB2 CDH23 MYO7A POU4F3 TMIE MYO1A LRTOMT MYH9 PCDH15 PJVK PRPS1 GJB3 EYA1 KCNQ1 SLC26A4 COL11A2 SLC17A8 HGF DIABLO SERPINB6 WFS1

Column: pone.0149041.s004.xlsx-Cancer_Gene_Lists-Unnamed_16
Caption: by Walker et al. [40]. Genes appearing in at least two sources were selected (**S1 Table**)  Gene lists used in enrichment analysis.(XLSX)  Click here for additional data file
Genes (163): TBCE GREM1 THPO FAM20C CHSY1 EVC CRTAP RUNX2 FGFR2 TCIRG1 P3H1 LIFR MMP13 RPGRIP1L SULF1 EIF2AK3 CA2 SMARCAL1 SLC34A3 FGF10 ANO5 IFITM5 COL1A2 TBX3 FBXW4 PLOD2 CDKN1C FLNB EXT2 TMEM67 CUL7 NOG TRPV4 GDF5 LEMD3 IFT80 DMP1 COL10A1 WNT5A PTHLH SHH CTSK TCTN3 OBSL1 NOTCH2 MAFB HPGD ALPL PTH1R SLC35D1 CLCN5 TYROBP PITX1 GALNT3 GPC6 PCNT LMNA DLX3 BMPR1B SALL4 FBLN1 SERPINH1 SLC39A13 KIF22 TNFSF11 B3GALT6 FGFR3 PYCR1 CDH3 OSTM1 FGFR1 TMEM216 EVC2 WNT7A TRPS1 HSPG2 CHST14 DYM TREM2 SOX9 SLC25A12 FGF23 PIGV FERMT3 MKS1 ROR2 DHCR24 PAPSS2 COL11A1 TRIP11 SLC26A2 COL11A2 NKX3-2 SOST CCN6 TBXAS1 NIPBL ZMPSTE24 MMP9 CEP290 B4GALT7 ENPP1 SALL1 HDAC4 EXT1 DYNC2H1 TNFRSF11B COL1A1 COL9A3 PRKAR1A KIF7 LMBR1 FMN1 ACP5 IHH CASR COMP MGP COL9A2 DDR2 BMP2 SH3PXD2B WDR35 FLNA TP63 GNAS FBN1 SP7 COL9A1 MMP2 GLI3 ARHGAP31 CLCN7 TBX5 ANKH RASGRP2 LRP5 PPIB CILK1 HOXD13 CHST3 GORAB NEK1 MATN3 TBX15 ESCO2 COL2A1 SHOX CC2D2A IFT140 PTPN11 TGFB1 WNT3 TNFRSF11A MYCN IFT122 RECQL4 NPR2 FKBP10 ATP6V0A2 PHEX LRP4 CANT1
